Paper: PMC10147100
Gene lists read by software from the paper's tables and supplementary files (Rummagene). Names were converted to human gene symbols, whatever the organism studied; row order is not kept.

Column: ijo-62-5-05511.nxml--Downstream
Caption: The roles of numerous miRNAs in the development of cervical cancer are presented in **Table II**  miRNAs and glycolysis in cervical cancerSEMA4CLDHAIDH2/ HIF-1αINPP1TKTPDK4
Genes (5): LDHA, INPP1, SEMA4C, TKT, PDK4
